Gene lists read by software from the paper's tables and supplementary files (Rummagene). Names were converted to human gene symbols, whatever the organism studied; row order is not kept.

Genes (12): BBS9 C12orf57 C2 C3 C4A C5 C6 C7 NUCLEOLIN PLAC8 POLR3G TBL1XR1
Column: ma4c02684_si_003.pdf-7-N2

Genes (17): C12orf57 C2 C3 C4A C5 C6 C9 CD82 CKLF MIEN1 NUCLEOLIN PLAC8 POLR3F POLR3G POLR3H SUPT20H TBL1XR1
Column: ma4c02684_si_003.pdf-7-C18

Genes (10): ATP5PF BBS9 F2 F3 F5 MIEN1 NUCLEOLIN POLR3E POLR3F TBL1XR1
Column: ma4c02684_si_003.pdf-9-O1

Paper: PMC11823591
